Gene lists read by software from the paper's tables and supplementary files (Rummagene). Names were converted to human gene symbols, whatever the organism studied; row order is not kept.

Genes (5): FGFR1, GNRHR, CHD7, PROK2, PROKR2
Column: TSWJ2014-536105.nxml--Sample_code
Caption: is smaller than 0.4 mS/cm, mortar is not pozzolana [7, 19]. As seen in **Table 4**  Conductivity, pH, protein, and fat analyses in mortar samplesHH1HH2HH3HH4HH5HH7

Paper: PMC4098611
